Paper: PMC9497104
Source: Rummagene, which extracts columns of genes from supplementary tables. Genes are given as human symbols even where the study used another organism, and not in the table's order.

Column: cells-11-02907.nxml--TRP
Caption: nicely showed the expression and function of TRPV4 in ciliated cells ([20] and see **Table 1**)  Single-cell mRNA expression levels of TRP channels in the respiratory tractTRPC6TRPM2TRPV2TRPV4TRPA1
Genes (5): TRPA1, TRPC6, TRPM2, TRPV2, TRPV4
